Gene lists read by software from the paper's tables and supplementary files (Rummagene). Names were converted to human gene symbols, whatever the organism studied; row order is not kept.

Genes (14): IL6 CCL17 CCL8 CXCL10 IL10 IL17A IL13 CCL5 IL2 IL4 CCL1 CCL2 IL15 IL5
Column: fopht-05-1653404.nxml-Table_2-Cytokines_Chemokines

Paper: PMC12446031
